Gene lists read by software from the paper's tables and supplementary files (Rummagene). Names were converted to human gene symbols, whatever the organism studied; row order is not kept.

Genes (1479): A2M A4GNT ABCB7 ABCC11 ABCC12 ABCC6 ABI2 ABI3BP ACAA2 ACADL ACAT1 ACER2 ACKR1 ACKR4 ACO1 ACP3 ACP7 ACTL7B ACVR1C ACVR2A ADAM22 ADAM28 ADAMTS12 ADAMTS18 ADAMTS2 ADAMTS6 ADAMTSL4 ADARB1 ADCY10 ADCY8 ADGRF5 ADGRG2 ADGRL2 ADGRL4 ADH7 ADO ADORA2A AFP AGA AGBL3 AGR3 AGTPBP1 AHCYL1 AIRIM AKT3 ALG1L2 ALK ALLC ALS2CL ALX1 ALX4 AMFR AMMECR1L AMOT ANGPT1 ANK2 ANK3 ANKEF1 ANKK1 ANKRD30A ANKRD30B ANKRD31 ANKRD45 ANKRD6 ANO2 ANO3 ANO4 ANO5 ANXA10 ANXA5 APBA1 APBB2 APLF APOBEC1 APOBEC3G APP APTX ARAP2 ARHGAP24 ARHGAP25 ARHGAP8 ARHGEF10L ARID5A ARL11 ARL15 ARL4A ARL4C ARL5A ARL8B ARLN ARRDC3 ARSG ASAH1 ASAH2 ASAP1 ASB1 ASB7 ASIC2 ASMT ATG10 ATG7 ATIC ATOH1 ATOSA ATP1A1 ATP2C2 ATP6V1C2 ATP8A1 ATP8B4 ATXN1 ATXN7L1 AUTS2 AWAT2 B3GALNT1 B3GALT2 B3GLCT B3GNT2 BAMBI BANK1 BARD1 BBS9 BCAT1 BCL11B BDKRB2 BDNF BECN2 BEND5 BHLHA15 BHLHE40 BICC1 BLM BMPER BMPR1B BPNT2 BRAF BRINP1 BTBD3 BTC BTNL3 C13orf42 C1QL2 C4orf17 C5orf46 C6 C6orf163 C6orf58 C6orf89 C7orf33 C8B CA8 CABLES1 CABS1 CACNA2D1 CACNA2D3 CACNB4 CADM1 CADM2 CADM3 CADPS CADPS2 CALCRL CAMK1D CAPN11 CAPRIN1 CAPS2 CARM1 CARMIL1 CASD1 CASP12 CBLB CBLN2 CBLN4 CC2D1B CCBE1 CCDC170 CCDC185 CCDC198 CCDC34 CCDC50 CCDC54 CCDC59 CCDC60 CCDC88A CCDC91 CCKAR CCL1 CCL25 CCNB3 CCR3 CCSER1 CCSER2 CCZ1B CD22 CD226 CD244 CD69 CD96 CDC14A CDC23 CDC50B CDCP1 CDH11 CDH12 CDH18 CDH19 CDH2 CDH20 CDH22 CDH26 CDH6 CDH8 CDIN1 CDKAL1 CDYL CENPE CENPF CENPU CFAP144 CFAP298 CFAP299 CFAP46 CFAP47 CFAP54 CFAP95 CHAC1 CHD6 CHD7 CHFR CHID1 CHL1 CHODL CHPT1 CHRNA7 CHRNB3 CHRNB4 CHST10 CHST8 CIMAP3 CIPC CIROZ CIT CLCA2 CLDN23 CLEC16A CLEC2D CLEC3A CLEC7A CLECL1 CLIC5 CLMP CLNK CLSTN2 CMKLR1 CMPK2 CMTR1 CMYA5 CNGA3 CNNM1 CNTLN CNTN3 CNTN5 CNTN6 CNTNAP2 COG2 COG7 COL22A1 COL23A1 COLEC10 COQ2 COX7B2 CPA3 CPAP CPNE4 CPQ CRACR2A CRB1 CRB2 CREB3L2 CREB5 CREM CRISP2 CRISPLD2 CRPPA CRTAM CSE1L CSMD1 CSNK1G3 CSNK2A2IP CSNK2A3 CST7 CSTF2 CTBP2 CTSB CTSL CUL2 CWC22 CWC27 CWF19L2 CXXC4 CYB561 CYB5D2 CYLD CYP26B1 CYP2E1 CYP2J2 CYP2R1 CYP4F3 CYRIA DAB1 DAB2IP DACH1 DAP DAPK2 DAW1 DAZL DCC DCLK2 DCLRE1C DCTD DCTN1 DCUN1D1 DDC DDX18 DDX4 DDX43 DEFB4B DENND1B DEPDC1 DERA DET1 DEUP1 DGKB DGKK DHODH DHRS7B DHX35 DHX57 DIPK1A DIPK2A DKK2 DLC1 DLG2 DLG5 DLGAP1 DMAC1 DMD DMRT2 DNAH12 DNAH3 DNAI7 DNAJB13 DNAJC1 DNAJC5B DOCK1 DOCK10 DOCK2 DOCK8 DOK1 DOK5 DPH5 DPP10 DPYSL2 DPYSL3 DRC11 DRD1 DSC1 DSEL DTNB DTNBP1 DTX1 DUSP3 DUSP4 DUT DYNAP DYNC1H1 DYNLT5 DZIP1L E2F7 E2F8 EBAG9 EBF2 ECH1 ECHDC3 EDA2R EDARADD EFCAB6 EGFR EGLN3 EHBP1 EID1 EIF3D EIF3E EIPR1 ELAPOR2 ELF4 ELK3 EMC2 EMCN EML6 EN1 ENAM ENC1 ENGASE ENPP6 ENTREP1 EPB41L3 EPB41L5 EPHA3 EPHA7 EPHB1 EPM2A EPS15 ESRRB ETAA1 ETV1 EVI5 EXOC1L EXT1 EYA1 EYA2 EZH2 F11 F13A1 F13B F8 FABP6 FAM107B FAM124A FAM135B FAM153A FAM167A FAM169A FAM170A FAM171B FAM181A FAM20B FAM222A FAM241A FAM47A FAM76B FAM78B FAN1 FAR2 FAT4 FBL FBLN1 FBN1 FBXO15 FBXO33 FBXO40 FBXW4 FCAR FCER1A FCRL3 FCRL4 FEZ2 FEZF1 FEZF2 FGF14 FGF20 FGGY FIGN FIGNL1 FIGNL2 FKBP4 FLT1 FN1 FNDC3A FNDC3B FOXC1 FOXD4L5 FOXK1 FOXL2NB FOXN2 FOXN3 FOXP1 FREM2 FRMD4A FRMD6 FRMD7 FRZB FSD1L FSHB FUZ FYB1 GABRB2 GABRG1 GABRG2 GALNT14 GAP43 GARIN2 GAS7 GATAD1 GBA3 GBP1 GBP4 GCFC2 GCLC GCNT1 GCNT4 GDF10 GFOD2 GHITM GIMAP4 GIPC2 GJA8 GJD2 GKN1 GKN2 GLIS3 GLP2R GLRA1 GLRB GLT1D1 GML GNAI1 GNPDA2 GOLGA1 GOLPH3 GOPC GP6 GPAM GPAT4 GPATCH2 GPCPD1 GPM6A GPR137B GPR151 GPR176 GPR3 GPR45 GPR88 GPRIN3 GRAMD2A GRAMD2B GRAPL GRID2 GRIK2 GRIN2A GRM3 GRXCR1 GSE1 GSG1L GSTM1 GSTT2B GTF2I GUCY1A2 GZMB H2BC15 H3-3A HACD3 HAO1 HAS2 HASPIN HAVCR1 HBS1L HCN1 HDAC9 HDGFL1 HEMK2 HEPACAM HEY1 HFM1 HHAT HIVEP3 HMCN1 HNRNPD HNRNPM HRH1 HRH2 HRNR HS3ST3A1 HS3ST5 HS6ST1 HSDL1 HSPB8 HTR1E HTR4 ICA1 ICE1 ICOS IDO2 IFITM2 IFT57 IFT70A IGF1 IGFBP7 IGSF11 IKZF2 IL10 IL12RB2 IL15 IL17D IL1R1 IL1R2 IL1RAP IL1RN IL2 IL21R IL33 IL34 IL37 IL7R IMMP2L IMPG1 IMPG2 INPP5A INSIG1 INSIG2 INTS9 INTU IPMK IPO8 IQCF6 IQSEC1 IRAG2 IRF2 IRF4 IRX5 ISCU ITGA4 ITGBL1 ITIH2 ITPR1 ITPRID1 JAKMIP2 JAM3 JARID2 JCAD JPH3 KAZN KBTBD12 KBTBD8 KCNA5 KCNC2 KCNE4 KCNH3 KCNH8 KCNIP1 KCNJ11 KCNJ6 KCNK13 KCNMA1 KCNMB2 KCNU1 KCTD12 KCTD16 KDF1 KDM2A KDM3B KDM4C KHDRBS3 KIAA0825 KIAA1217 KIF26B KIF2A KIF3B KIF4B KIFAP3 KITLG KLC2 KLF13 KLF14 KLF4 KLF6 KLHDC7A KLHL12 KLHL13 KLHL14 KLHL29 KLHL32 KLKB1 KLRC2 KLRD1 KLRF1 KLRF2 KLRG1 KRABD4 KRT80 KYNU L3MBTL4 LAMA2 LARGE1 LARP4B LBP LCORL LDB2 LETM2 LHFPL6 LHX9 LIFR LIMCH1 LIN28B LIPI LMTK2 LMX1B LNPK LONRF2 LOXL4 LPP LRATD2 LRFN2 LRIG1 LRP1B LRR1 LRRC40 LRRC49 LRRC4C LRRC55 LRRC58 LRRC74A LRRN1 LRRTM3 LSM8 LUZP2 LY96 LYL1 LYPD6 LYPD6B LYRM1 LYRM7 LYZL1 LYZL4 MAB21L2 MACROD2 MAGEB5 MAGED1 MAGED2 MAGOHB MAMDC2 MAP2 MAP3K21 MAP3K8 MAP9 MAPK10 MARCO MAS1 MAS1L MATN2 MBL2 MBOAT1 MBOAT2 MCC MCTP1 MCTP2 MDFIC MDFIC2 ME3 MECR MED17 MED27 MED9 MEGF6 MEIS2 MEP1B METTL21A MFF MFSD1 MFSD6 MGARP MICAL2 MICU3 MIMS2 MINPP1 MLIP MLLT10 MMP16 MMP17 MOCS1 MORF4L1 MOV10L1 MPP7 MPZL1 MRLN MROH5 MRPL15 MSANTD2 MSR1 MSRB2 MTERF1 MTMR2 MTMR6 MUC15 MUC16 MUC5AC MUSK MYBPC3 MYH1 MYH10 MYH13 MYO16 MZT1 N4BP1 N4BP3 NAA30 NAB1 NARS2 NAT2 NBAS NBPF11 NBPF15 NBPF8 NCALD NCAM1 NCKAP5 NCKAP5L NDUFA5 NDUFAF5 NDUFAF6 NDUFB9 NEB NECAB1 NECTIN3 NEDD1 NEFL NFYB NHLRC3 NIPAL3 NKAIN1 NKAIN2 NKAIN3 NKX6-2 NKX6-3 NMBR NME9 NMNAT2 NMUR2 NNMT NOBOX NOD2 NOG NOL4 NOPCHAP1 NOS1 NPSR1 NPTX2 NPY1R NPY5R NR1H4 NR5A2 NRBF2 NREP NRF1 NRG1 NRP2 NRXN1 NRXN3 NSD1 NSMAF NSMF NT5C NTF3 NUAK1 NUBPL NUDT12 NUDT21 NUP214 NWD2 NXN NXPE2 NXPH1 OBP2B OCA2 OMG OPCML OPRM1 OPTC OR10A3 OR10V1 OR10W1 OR2F1 OR4B1 OR4F5 OR6B3 OR7G3 OSBPL8 OSMR OSTF1 OTOF OTOGL OTOL1 OVCH1 OVOL2 OXCT1 OXER1 P3H2 PAAF1 PACRG PAG1 PAK5 PALLD PAPPA PAPSS1 PAQR5 PARD3 PARD3B PARD6G PARP8 PARVB PAX6 PAX9 PCARE PCBD2 PCDH17 PCDH18 PCDH19 PCDH7 PCDHAC2 PCDHGB4 PCGF5 PCLO PCP4 PCTP PDCL2 PDE10A PDE1A PDE4B PDE7B PDGFC PDHX PDZRN3 PEG10 PGBD2 PGD PGPEP1L PGS1 PHACTR1 PHACTR4 PHF5A PHIP PHLDA1 PHLPP1 PHTF1 PHTF2 PIBF1 PICALM PIEZO2 PIGM PIGN PIMREG PIP5K1C PKHD1 PLA2G12B PLA2G5 PLA2R1 PLAC1 PLB1 PLCB1 PLCG2 PLCZ1 PLEKHG1 PLEKHM1 PLEKHM3 PLG PLIN2 PLPP4 PLXDC2 PMCH PMFBP1 PNLIPRP3 PNMA8B POLE4 POLR2J2 POPDC1 POPDC3 POU1F1 PPA1 PPARGC1A PPFIA2 PPM1L PPP1R12B PPP1R14C PPP1R2B PPP1R2C PPP1R3A PPP1R9A PPP2R1B PPP2R2B PPP2R2C PRAM1 PRB1 PRDM11 PRDM9 PRELID2 PREX1 PRICKLE1 PRICKLE2 PRKAR2B PRKCH PRL PRLR PRMT2 PROS1 PRPF39 PRPS2 PRR16 PRTG PRUNE2 PSAT1 PSEN1 PSMG1 PSMG4 PTCHD1 PTGR3 PTGS1 PTHLH PTPN3 PTPRA PTPRB PTPRM PTPRS PURG PXDN PXDNL QPCT RAB12 RAB17 RAB27A RAB28 RAB35 RAB37 RAB38 RAB3C RABGAP1L RABL2A RAD51B RAD54L2 RAG2 RALBP1 RALYL RAP1GAP RAP2A RAPGEF5 RARB RARG RASA3 RASD1 RASEF RASGEF1B RASGRP1 RASL10B RASSF5 RBBP8 RBCK1 RBFOX1 RBFOX2 RBM19 RBM43 RBPMS2 RCAN2 RCC2 REC114 REG3A REG3G RELL1 REP15 RERGL RFC3 RFTN1 RGMB RGS1 RGS5 RHAG RHBDL2 RHOB RHOBTB2 RHOH RHOU RIF1 RIMKLB RIN2 RMDN2 RNF122 RNF20 RNF217 RNF6 RNGTT RNLS ROBO1 ROBO2 RPAP2 RPE RPP30 RPRD1A RPS29 RPSA2 RPTN RRP12 RS1 RSPO4 RSRC1 RTL3 RTN4 RTP1 RUFY3 RUNDC1 RUNX1T1 RWDD4 S100A10 S1PR3 SACS SALL1 SAMD13 SAMD5 SATB1 SBK1 SCAF8 SCAI SCARB1 SCARF2 SCEL SCG2 SCGB2A1 SCGB3A1 SCHIP1 SCML1 SCML4 SCN8A SDHAF4 SDK1 SDR42E1 SEC14L3 SEC61G SEMA3A SEMA3D SEMA3E SEMA6D SEPTIN14 SERPINB12 SERPINB2 SERPINB3 SERPINE2 SESN3 SETMAR SGCE SH2D1A SH3BP4 SHB SHC3 SHISAL1 SHLD1 SIM1 SIN3A SIRAL2 SIX2 SKAP2 SKP2 SLC10A2 SLC13A1 SLC15A2 SLC16A7 SLC1A3 SLC22A24 SLC25A1 SLC25A16 SLC25A26 SLC26A5 SLC27A6 SLC2A10 SLC2A13 SLC2A2 SLC35E3 SLC35F3 SLC35F5 SLC39A11 SLC4A7 SLC5A12 SLC5A7 SLC6A5 SLC71A2 SLC75A1 SLC7A9 SLC8A1 SLCO3A1 SLCO4A1 SLF1 SLFN12L SLFN5 SLITRK1 SLMAP SLTM SMARCA1 SMARCA2 SMCO4 SMIM20 SMIM38 SMIM40 SMPD3 SMURF2 SNAI2 SNAP25 SNCAIP SNRNP27 SNTB1 SNUPN SNX13 SNX16 SNX29 SNX31 SNX7 SNX8 SOBP SOCS6 SOD2 SOX5 SP4 SPACA1 SPAG17 SPATA13 SPATA16 SPATA18 SPATA19 SPATA31D1 SPATA7 SPECC1 SPEF2 SPIN2A SPINK13 SPINK14 SPINK5 SPINK6 SPINK7 SPINK9 SPMIP3 SPOCK3 SPP1 SPPL2C SPRED2 SPRY1 SPRY2 SPTAN1 SRSF10 SSH1 SSR3 ST3GAL6 ST6GAL1 ST6GALNAC3 ST7 STAM2 STAU2 STC1 STEEP1 STK17A STK26 STK32A STK38 STON2 STOX2 STPG2 STRA6 STT3B SULF1 SULF2 SUPT20H SUPT20HL2 SUSD4 SVIP SVOPL SWT1 SYCE2 SYNE1 SYT1 SYT16 SYT17 SYT4 SYT6 SYTL5 TAB2 TAF1L TAFA5 TAL1 TALDO1 TANC2 TAS1R2 TASP1 TBC1D2 TBC1D32 TBX20 TBX3 TCEA1 TCP11 TECRL TECTB TEK TEKT1 TENM4 TENT5A TENT5C TES TEX36 TFAP2B TFEC TGFB3 TGM6 THBS1 THBS2 THNSL1 THSD4 THSD7A THSD7B TIAM1 TIMP3 TLE1 TLK1 TLN2 TLR5 TMCO5A TMEM106B TMEM11 TMEM114 TMEM117 TMEM132B TMEM132E TMEM14C TMEM154 TMEM242 TMEM270 TMEM273 TMEM47 TMEM64 TMEM74 TMEM87B TMOD3 TMPRSS11D TMTC2 TMTC3 TMX4 TNC TNFRSF19 TNFRSF8 TNIP3 TNRC18 TOX3 TPBG TPD52 TPGS2 TRABD2A TRAPPC10 TRAPPC12 TRIM36 TRIM62 TRIML1 TRIML2 TRMT5 TRMU TRO TRPC4 TRPM2 TRPM3 TRPS1 TSHZ2 TSKS TSLP TSN TSPAN12 TSPAN9 TSPYL5 TTC17 TTC24 TTC27 TTC29 TTC8 TUSC3 TUT7 TXLNB TXNDC5 TXNDC8 TXNL1 UBE2U UBE2V2 UBE3B UBL4B UBP1 UBR3 UBXN2B UFL1 UFM1 UGT2B4 UPK1B UPK3BL1 UQCC5 URI1 UROC1 USH2A USP14 UTP23 VASH1 VAT1L VAV2 VAV3 VCAM1 VCF1 VCX VCX2 VLDLR VPS13B VPS8 VSIG1 VSTM2A VWA3B VWA5B2 VWA8 WASF3 WBP1L WBP4 WDPCP WDR11 WDR27 WDR72 WFDC2 WLS WNK1 WNT3 WSCD2 WT1 WTIP WWC2 WWOX WWP2 XKR6 XKRX XPO7 XRCC2 XTBD1 ZBED1 ZBED3 ZBTB20 ZBTB24 ZBTB40 ZBTB8B ZCCHC8 ZDHHC2 ZEB1 ZFAT ZFHX3 ZFP42 ZFP64 ZFP82 ZMAT3 ZMAT4 ZNF185 ZNF236 ZNF254 ZNF277 ZNF281 ZNF302 ZNF365 ZNF423 ZNF428 ZNF431 ZNF45 ZNF454 ZNF496 ZNF507 ZNF521 ZNF595 ZNF618 ZNF621 ZNF648 ZNF681 ZNF692 ZNF704 ZNF706 ZNF717 ZNF726 ZNF736 ZNF750 ZNF770 ZNF81 ZNF814 ZNF827 ZNF83 ZNF846 ZNG1B ZNRF4 ZP2 ZSCAN20 ZSCAN23 ZSWIM2
Column: NIHMS2127427-supplement-Supplemental_Table_S2.xlsx-DBA_G2_vs_G3_diffbind_p0_05_f2-Gene_Name

Paper: PMC12700635 (part 2 of 2)
